Gene lists read by software from the paper's tables and supplementary files (Rummagene). Names were converted to human gene symbols, whatever the organism studied; row order is not kept.

Genes (8): TPMT, ABCB1, CDA, UGT1A1, DPYD, CYP3A4, CYP3A5, ACYP2
Column: 41598_2021_99647_MOESM1_ESM.docx-3-Unnamed_0
Caption: first-line palliative chemotherapy. Search strategies of each electronic database are summarized in Supplementary Table **S1**  Supplementary Tables

Paper: PMC8505398
